Paper: PMC5410061 (part 5 of 13)
Gene lists read by software from the paper's tables and supplementary files (Rummagene). Names were converted to human gene symbols, whatever the organism studied; row order is not kept.

Column: 12864_2017_3719_MOESM8_ESM.xlsx-RC_peak_related_genes-Unnamed_10
Caption: peaks representing approximately 5,500 ~ 6,000 expressed genes among the three breeds (Additional file **8**)  data 6. m6A peaks and related genes in among three breeds. (XLSX 2851 kb)
Genes (2094): CLCN3 FKRP F3 CD93 MYLIP NOLC1 MLH3 TMEM132A LGI4 TSR3 FOXN3 BTG1 SCLY ACBD4 SOBP RLF MKRN1 TSPYL1 ERLIN2 TMEM160 PRRX2 PLEKHG3 TAX1BP3 DPP7 TNIP2 ATXN1 MAPKAPK3 GCHFR TPPP3 PTGER4 PRKDC TBC1D20 DESI2 CDC42EP2 SIN3A ANTKMT LIMK1 RCAN1 CDKN2D RAB8A AZI2 BRD4 NTF4 SDHAF1 ZDHHC7 CNOT11 ZNF134 DUSP26 DYNC2I2 MRPL46 OGFOD3 IL4R IFIT5 TRIM26 KIAA0040 KCTD12 SEPHS2 OAF HIVEP2 ACTN4 PDIK1L CDK13 TIMM8A IL1R1 PDE6D PCBD1 SCAF1 NOTCH4 RASSF10 WNT4 SHISA2 BMP4 SMYD5 HPS4 RGS1 AGAP3 PRELP PELI2 CHMP4B ID1 NCLN RNF185 DHCR7 BTBD3 ZNF524 C11orf68 FBXW2 ENHO GABARAPL1 TM9SF4 TFIP11 KSR1 RPRD2 EXOSC1 TMEM80 SPI1 RTF2 RARRES2 TBC1D5 SDF4 SERPINH1 MRPS2 TIAM2 EHD4 TST ASB2 THBD MEOX2 DDX49 ETS1 ENPP1 RETREG2 ATP6V1F F11R BBLN TENT5B OLFML1 PAGR1 DCAF10 ST6GALNAC2 ABLIM1 TUSC2 NANOS1 RPP25L DUSP29 ARF6 P3H4 SELENOO GPAT4 CCDC69 ANKRD40 ADGRA2 MRAS WRAP73 MAP2K4 GASK1A NDUFA10 TMEM141 B3GAT3 TAF1C TMEM167B CUL1 CD248 PI4KA UBE2O LIPE NENF DDX42 LIMA1 C19orf53 TSPAN17 TREX2 ADCY5 RAB24 ITPKB THBS1 TOR1A SFRP1 ETS2 CELF1 NDUFS6 RYBP TBC1D25 COA3 KCNJ2 FBXL19 RHOB KHNYN SEMA3C ACKR3 NSFL1C CDCA4 METRNL ZDHHC3 LRCH4 C1orf115 ISLR ZNF76 TCF15 PC PDE4B CYB5D2 LARP4B ALS2CL LUC7L ZNF740 LDB1 AFDN LAMTOR1 PROB1 PEX11A THAP11 FUT1 POP5 AP5S1 TSPO SLC25A29 RILP PTCD3 GAB2 ZNF408 CCAR2 OLFML2A GATA2 MIB2 CDS2 TBC1D10B PXDC1 PPP1R9B ARHGAP31 MRPL9 JOSD2 EHD2 SYDE1 ERBB2 MRPL44 TAF8 FAM167B PROSER2 POFUT1 TUFM CACNB1 MARCKS TRAF2 DDX54 HRH1 ADAMTS5 PSKH1 LACTB KBTBD4 EVI5L CREBZF VPS37B OLFML3 RAB11FIP2 NOSIP TRIM27 SH2B3 IL17RA GNB1L GRWD1 MYOC BRD3 COL8A2 MPV17L2 RARA HDDC3 EXOSC2 MGME1 SEMA6A FURIN MAPK8IP3 ZNF512 CD83 PNPLA3 TRIB1 GDE1 DEGS1 ANGPT2 VGLL4 GFOD2 HLCS NR2F2 GLIS2 IRF2BP1 PPM1G NHERF2 TERF2 RDH5 MED9 KDM1A TMA16 FAM43A RXRB TSC22D2 TNS2 GRAMD1A LRRC24 STX17 FGL2 GPX7 RABL6 P2RY1 RPUSD1 WDR4 ACE2 PLXND1 RCOR3 BOK RCN3 ZCCHC14 TMEM53 FZD4 NET1 CDK10 POP7 ZNF496 MRPL21 SLC22A23 IKZF5 SLC8A3 PDZD8 WFIKKN2 SEMA3F PDZRN3 KCNC1 YJU2B SLC39A13 SFRP5 ZNF503 SNAP47 MCAT ZNF213 GIGYF2 TMEM175 SLC35E1 C22orf39 ZHX2 SAP30L RNF6 EXT2 CALR RGS14 BCKDK BCL9L AP5B1 SMG7 PRUNE1 INKA2 COL5A3 MAML1 IKBKG PPP1R3G KHSRP MECR PFKFB4 ACTR5 VEGFA TNIP1 CKAP4 NIP7 NAXE ZNF576 CORO6 NR2C2 ULK1 SLC43A2 ZNF672 PIK3CA PSMG4 ADPGK MRPL40 ATP9A RGS3 RHOJ CACFD1 OLFM1 LYST SLC25A34 LDLRAD4 SUPT7L NT5M TIMM22 PLPBP SH3BP5L HK2 AXL ME3 ACAD9 IZUMO4 COG4 CNOT8 SHOX2 TESK1 PRRG1 TMEM205 LENG8 ANGPTL4 DYNLL1 SEMA6C B3GALT6 EGR1 VIPR2 NUDT1 TIMM44 PLAUR SWSAP1 TRIM47 RRS1 PCDH1 LRRC8A ATN1 CCN2 TMEM9B NEU1 SMIM15 CREB1 CLMP SNUPN FAM78B C7orf25 NIBAN1 RAB11FIP4 OTUD5 IRF1 HMGN4 MESD EGLN2 ITPK1 C5orf24 MIF4GD C5AR1 INKA1 FN3K CCNT1 IGHMBP2 MACF1 TUBG2 DPM3 CAMSAP1 TRIM66 FAM131A FOLR1 NUP62 PLCG1 CTXN3 TPCN2 S1PR2 JOSD1 GGTA1 NSRP1 WRNIP1 HOXD4 ATPAF2 TTYH3 MEOX1 CDNF ELOA BACE1 G6PD ADO ZNF628 PLCB3 TCEANC COL5A2 RFFL PDE7B KCNQ4 VAPB ORAI1 MX1 ZC3H12C PRPF31 LAMTOR2 POSTN JADE2 MLLT1 WDR91 TENT5C ZIC1 CHPF DDX21 ELMO2 LMF2 WIPI2 PTH1R FGF18 KLF16 TMED1 BRF2 PRR14 HMOX2 AQP3 AHDC1 NARF ARHGEF15 ZNF696 CCDC88C RGMA AGAP1 KLF5 HCFC1 ZNF526 MEX3C POPDC2 CCNY PRRC2C RHOT2 BNIP1 LHPP VIT STIM1 SLC35F6 TMEM186 PLCD4 ZER1 B3GALNT1 ZFP28 RAB9A TAL1 ZNF384 RRAGC ELF1 MRPS26 CIC TNFAIP1 MRPS7 B4GALT5 PAMR1 ABRAXAS1 SOCS3 DNMT3A JUNB FAM53B ICAM2 TFEB RRP7A TRABD SASH1 CPD PPP1R3E PARS2 RAB35 ERG GPR146 PELO ZNF174 IRAK1 ZRSR2 RPS6KA2 HVCN1 C1orf50 SPPL2B HOXA3 IFFO1 UROS HES2 PRICKLE3 POLR1B AEN MICU1 PEX14 TMEM127 ZBTB34 PIAS4 MRPL28 LSM7 FDPS CDC42BPB ELOVL5 MAGEH1 ACIN1 ANKRD39 SRSF4 RPS6KB2 VWA1 POLR1E AEBP1 CC2D1A LHFPL6 EPM2A HINT2 PBX2 TRIM68 SLC25A20 TNFSF10 NPR1 MXRA5 P3H3 SIRT3 PITPNM2 FBXO28 YPEL3 ATXN7 DDRGK1 OTUD7B WTAP TOR1B TMEM200B ZNF148 ADPRS VCPIP1 HLX KCNK13 GNA11 GATAD2A EBP TPRG1L ZNF274 COG8 PLIN1 FYN SERPINE1 MFAP3 CHST10 PAFAH2 TAF5L CSNK1G2 CD34 TMEM263 RPS6KB1 NXN ULK2 TIA1 FZD7 RND3 ZNF329 HARS1 PRICKLE2 ASXL1 HOMEZ CEBPD TBC1D17 G0S2 ZFP64 PHF13 KLHL29 ZNF839 N4BP1 MAP4K2 HSF4 IFNGR1 BET1L ARHGAP35 RNF122 ZNF511 ROGDI SPRY1 ERP29 CPTP RNF19A KLF4 ILF2 TGM2 SSH3 FAM171A1 TINAGL1 ECHDC2 GADD45B AKAP8L TOE1 USP12 STAU1 EXTL3 SPRED2 ZEB1 PCED1A MON1A TBX2 MTSS1 ZRANB1 TEX264 GALNT2 PINX1 UCP3 RAB11B RDH16 PPARG ZNF335 RAB3IL1 NOL6 ABCF1 MARK1 TWIST1 IFIT2 YWHAH CCN1 KBTBD2 ECI2 CLK3 LYN GRK2 ARRB1 JAG1 RDH14 NFIL3 NUBP2 CCND3 NFIB LNX2 GIMAP4 MEDAG SSH1 TTL IER3 AFG3L2 IP6K1 RABGEF1 WDR97 EMILIN1 TAB1 TMUB1 USP10 IL17RC BPNT2 MED18 NXT1 KLHDC4 CCDC9B PPP1R12C STARD10 TRIM65 SELENOM BHLHE41 CDAN1 DAG1 DLL4 STX6 CDKN2C OTUB1 RAB23 PRSS23 BMP1 FPGS IL17D ANKH ZBTB41 GAS7 UROD MAP6 ZNF70 NOL9 POLR1A PDE4D AVEN ECHDC3 SMPD4 CNPY3 CIZ1 EFHD2 SEMA3G PLIN5 SORBS3 PNPLA2 HNRNPF MYL9 STARD7 RUNX1T1 PMF1 ARID5A KAT6A FBXO42 EXOSC4 CMTM6 SPRY4 CDK9 PI4KB DOHH NTMT2 ZBTB47 EI24 FAM89A MAFK OXTR TADA2B ACTR2 TMEM8B ATP6V0E1 KLHL33 SOCS2 PHLDB1 YAP1 TAGLN LRP10 VPS18 ARHGAP1 TBCC MARVELD1 PTPN1 KIF1C ZNF768 TXNDC15 KLHL18 GDF9 SCAP MTMR1 TBL1Y CD2BP2 NEO1 LYVE1 ARHGAP25 FOXO3 SYVN1 NRP2 SUPV3L1 TMX4 ARHGEF3 ERCC4 PCYOX1L USF1 ST3GAL2 DNAJA4 ARHGEF2 SLC29A1 SCO1 GBA1 NDUFAF3 FUT8 ICOSLG SLC25A19 PKIG C1R LIFR CREBBP SLC16A3 TRIM39 C1QA APOE PCDH12 TSLIG3A RAPGEF1 MLXIPL C1QTNF5 CCDC6 COA7 AOC3 NAT9 CCDC149 KIAA0513 MICOS13 TMEM63A TTI1 LAYN PM20D1 PUF60 HSF1 LMO2 CREB3 TXNL4A HGSNAT IQCC RPL36A NEU3 FZR1 TMEM51 HARS2 GLRX5 DZIP1L XPC ANKRD27 SUPT4H1 KCNB1 RIC3 AP1G1 WDR33 EFNB2 GLCE MYO10 RALBP1 CTNS LARP1 KLHL22 SERTAD1 GIMAP1 RNF40 RAB3D RPP38 DHX8 ZBTB18 SH3GLB2 ERF CHST12 NNAT CCDC9 SPRY2 ARL16 ABHD12 ZNF322 ZBTB43 ZBED5 ADAMTS2 PAQR6 THY1 DENND2B RGS2 N4BP3 OSBP RCL1 PEAK1 WASHC1 DIP2B HDAC4 VASN PDIA4 NOTO EHBP1L1 ERLIN1 SLC25A28 GBP1 ITGB1BP2 FN3KRP STX16 SLC25A38 ARRDC2 LETM1 FRAS1 ENTREP1 PRMT2IP INO80 WDR47 KDM3B MRPS27 TMEM100 SOCS6 SSR2 PPP4R3A HSPA2 SLC39A9 RRP15 BRAT1 GPA33 GGA3 SPSB4 PGF ARX TM2D2 ACVR1B GPATCH4 ACVR2A MGLL PITX3 MAPK4 ADM PYM1 PEMT OPRD1 MIF RETREG3 LRRC32 BRWD3 ZNF710 FAM171A2 PRADC1 DUSP7 MSC PKN2 YARS1 NAT10 RREB1 SH3PXD2A RABIF NFATC2 CNN1 SLC66A1 MORC2 HOXA6 PABIR1 ACTMAP MAPK12 WDFY1 SH3BP5 MBD3 DDR1 CCDC71 WIZ NUP98 BACH1 DAAM2 CCDC51 CAMSAP2 JMJD6 WHAMM CACNB3 AMOTL1 PRPSAP1 EMILIN3 RILPL1 ARAP1 PDF CNKSR3 CHLSN SPOP UBE2Q1 THOP1 SCN2A KMT2A TAF4 MIDN GCK PPM1F NUAK1 CLPP PUS1 CDK12 TPRA1 B3GNT3 SMIM12 IQSEC1 PMEPA1 AFAP1L1 ATRN MCFD2 TRNAU1AP WDR55 SRF FCHSD2 TNS3 DAB2IP MOCS3 NTMT1 CHD9 TRIM8 ECE1 CCNJ GCC1 LRP3 SIDT2 AUP1 PPP1R13B FHIP2B EDC3 MSMO1 VPS37C COA4 LMO4 SDF2 SETX PBXIP1 RASD1 SIAH2 BLOC1S5 THPO SLC25A43 TRADD PLAU FAM3A AGPAT2 UBALD1 SNTB2 TRIM21 ZFP36L2 CPED1 SETD5 NPEPL1 LIMK2 NOB1 CYB5B MCAM GRB10 SSU72 RILPL2 G6PC3 MAF1 RAB20 PEDS1 GNA12 PREP FRMD4B RALGDS FAM180B TMEM185A SEMA4D ADAM10 SLC5A6 ST3GAL1 ABL1 TECPR2 BGN MAFF MRC2 KLF3 E2F6 MPI DHX36 ZNF398 GUCD1 TUSC1 YAE1 LITAF FOXK2 MYCT1 NSMCE3 NHERF1 DICER1 ABCF3 MBTPS1 RASL11B FAM50A NOP14 CITED2 TBC1D1 MEGF8 ADAMTS15 USP24 MRPL32 MGAT2 CBLB WDR6 HCFC1R1 TMEM214 RAB32 LINGO1 CHRDL1 CAVIN3 FOXO1 CREB3L2 ZNF281 FJX1 SLC15A4 DGKZ MON1B BEST3 D2HGDH KAT5 TBL2 KDM7A STOML1 SNTB1 POGZ PRR5L SOCS5 TAPT1 SOX17 GJA4 UBE2L3 MRPL38 ALDH5A1 TMEM42 SCARF1 SDC3 GLI4 SBK1 PALS1 CAPN15 PPP1R8 TXNRD1 PRKRIP1 FAM20A ARID5B SFT2D3 ZBTB2 MED7 GAS2L1 TSPAN14 FAF2 TMED4 ZNF703 ARHGAP32 NR1H3 CMPK2 CWC22 HOXD9 TRAF6 EN1 PIAS3 HS6ST1 TCEAL1 QPCTL BTNL9 STX11 FITM2 SLC16A5 CTDSPL SPP1 BAP1 CD14 FBXL7 DIPK1B SETBP1 DDX55 INPPL1 SLC31A2 PPP2R1B TET2 TSHZ2 ZNF652 TOMM40 CHST13 BLOC1S4 MEN1 MTSS2 PACS1 MSANTD4 PRP4K NR2F1 CSGALNACT1 THSD1 TOMM40L DDIT3 INSIG1 CRAMP1 UBP1 DYRK1B TLN1 BICRAL DHX34 DGCR8 ADIPOR2 DTX2 CHD7 KLHL30 DUSP23 UPRT PAF1 TEAD4 HEATR1 GPANK1 MICAL3 CEBPG RNF144B GNA13 NELFA GEMIN5 ARMC1 MKKS PRR16 NSD1 RIPOR3 UQCC1 SLC1A5 EP300 CTTNBP2NL TMEM129 ZNF618 CLCN1 CLINT1 CPXM2 SIRT7 UQCC3 FDFT1 SLC7A2 UBTD2 SNAPIN CCDC124 AARS2 BTBD9 CLN8 FAM107A RGL1 PLAT RAB11FIP3 XPO6 RAB22A STK11 DBNL LRP6 FTSJ3 C12orf43 MLXIP ADNP EGR2 SLC9A7 PRKCE ZDHHC14 ACVR1 DOCK9 UBE2Z DNAJC3 DIPK2B NUMA1 RNF121 ASB8 POLR2E TRIR TLK2 TRNP1 CNOT9 RANGAP1 NSD2 TAF11 FOXRED2 ZDHHC8 AGT TNFAIP3 MBP GPT PLAAT3 SMO BSDC1 AKTIP LRRC14 SNRNP70 SUPT5H POLR3A TRRAP HAUS5 GEMIN7 IER2 PIGQ DEDD SYBU INIP FRMD6 A4GALT SLC25A37 FEM1C URGCP AZGP1 PENK INTS3 RASAL2 BYSL ZNF276 SLC25A30 PTPRM TACO1 MED11 TRIM41 WDR45 ATG2A SH2D3C CARNS1 SFRP2 SAC3D1 JAGN1 ABHD17A TBC1D9B CTSH ZDHHC12 ALG12 MAP3K11 SPAG7 GLT8D1 GAB1 DACT3 E4F1 NRP1 KLF6 MAMDC4 URM1 VPS13D PLEKHO2 SCAF4 ALDOC SMAD7 ZNF830 YEATS2 TBX3 BHLHE40 SEMA6D KLF13 PELI3 CALCRL THRB TP53RK BICRA HOGA1 SPRING1 ENDOG DHRS3 DDX20 DDX31 EML4 NOP2 GATD1 MRPL14 EPC1 KDR DTNBP1 TSEN34 KCNS3 AMIGO1 TMUB2 QRICH1 WNK1 FBXO31 FBLN5 KMT5A OTUD4 SCN4A FAM217B APOA1 GRIPAP1 AKAP8 DEF8 TBX15 ZNF71 PRPF19 IFNAR2 TTC9 HEY1 AMBRA1 RCOR1 ITFG2 B4GALT7 SLC35A4 CTSC MMP19 KIAA2013 DVL3 LIN54 PPP1R16A C19orf25 B4GALT3 COMMD9 KCNA7 H1-3 MRPL36 RNF19B TOR1AIP1 EZR TALDO1 NCOA5 NIBAN2 CLMB ZNF691 PLEKHO1 TIMM13 NFKBIL1 PHLDA3 CYP2U1 ZEB2 SLC67A2 TSKU TNFRSF1A SLC9A5 PHF12 DFFA RHBDF2 PEAR1 SEC22C PPARD PURA AKT2 USP30 AGPAT1 CD40 LDLRAP1 MYH9 TPP1 ENG NDUFV3 PHKG2 B4GALNT1 ZNF518B IRS1 HTATSF1 ZBTB10 HYAL2 GRHPR PPP2R5B TNFRSF1B RNF145 GHR E2F4 FNDC1 CBARP C1QTNF2 ATXN7L3 CHKB GOLIM4 BCL7A GID8 SH3PXD2B CNP BCL2L13 GPR153 RPS19BP1 GRPEL1 ZSWIM6 GOSR1 TWIST2 ADRB2 HMOX1 CALHM2 RCN1 RANBP3 GRPEL2 BNIP3 HPS6 CHKA CD44 KCNT1 CD99L2 KTI12 MMACHC PPP2R5C COL5A1 TAPBPL WBP1L HMCN2 BRMS1 GPER1 DNAJB1 LLPH BAHD1 FEM1B CHST7 ZNF598 MXD4 CHD2 SECISBP2L CISD3 CSK NRIP1 TRIL NOL3 POLR1D CHST3 FBXO32 SGSM3 POFUT4 KLF9 EGFLAM RASGRP3 RTF1 CNNM4 LIN52 SCARA3 C8orf82 MMP14 YJU2 CTIF ZNF362 GADD45G CHCHD5 SLC29A2 SUSD6 PLEKHH3 BOLA1 FBXW4 KLHL9 TMED9 CORO2B CSRNP1 GALNT1 EXT1 RELB PQBP1 ZBTB17 SIX2 POU2AF3 ADGRL2 MUL1 TMEM115 SATB1 CLUH SLC35E2B ZFTA ANKIB1 ATP2B3 MXRA8 IRF2BPL PRRT2 CAPN5 TRAPPC2L NRBF2 PKD2 ALPK2 TRIM7 RRAS ATF6B MAP3K3 RBM15B VPS9D1 SERTAD3 SRP68 CIPC RCC1 TEAD3 RHOU MFSD6 ERN1 KLHL26 MRPS34 GLYR1 DUSP28 DDI2 CDR2L FAM13A IL10RA ITGA5 AIMP2 NOVA2 USP4 RNASE4 LSS ATF5 KMT2D NSUN2 RBFA KCNJ8 RIC1 POLR3E ELOF1 POLR1G KLF7 DELE1 ZDHHC18 XK CYBRD1 MRPS24 ICAM1 LMF1 GPRC5C CSRP1 RBM4B PPARA HEXD VCAM1 METTL1 TMEM177 EIF4G1 KCNJ11 FBXW7 CLIC5 BCAM RAB3GAP1 ETV3 ZNF22 CLPTM1 CTR9 RPN1 PIGU BCL9 MECP2 ZNF438 RING1 TCEAL8 MIA3 UBALD2 KCNQ5 CDH11 HOXB3 PICK1 TMEM184A GPC1 DUSP6 ZC3H4 DEPP1 NMT1 SH3GL1 SPPL3 BIRC6 POLR2C TARBP2 EFNA1 CYB561D1 ESS2 SC5D RUSC2 NAA10 LCLAT1 UVRAG ACSS1 ELOVL1 ITPRIP ADI1 MAGI1 ASB1 UBE3B KAT7 POLE3 EFTUD2 UBIAD1 ZBTB7A DOLK LHFPL2 MFSD11 LRP12 ZFTRAF1 ARHGAP6 MID1IP1 GOLPH3L JADE1 CTBP2 MYOG DCUN1D3 SYMPK ZNF428 HOMER3 ABRAXAS2 CLEC14A LARP6 COLGALT2 RNF4 DOK1 AXIN1 TNK2 PTGIS PGGT1B DGCR2 DAGLA SLC10A3 RBPJ P3H1 CDC42EP1 ARAP3 ARHGAP21 KDM4B NUDT2 CIART PECAM1 CFAP410 ADGRA3 SGK1 DEDD2 SLC25A44 PPP1R15A ACVR2B UBD CH25H MAFB HOXD3 IKBKB POLR3K EFEMP2 MAMSTR BORCS6 TSHZ1 CDC42BPA EMC10 HK1 PACSIN2 TRAK2 SLCO5A1 TBC1D16 SAP30BP ANKRD9 CUTC HEXIM1 PTGFRN NAGLU TRAK1 DDX56 GARRE1 STEAP3 TEN1 HEXIM2 B4GALT1 HOXC6 ZNF366 TENM3 CLEC3B BTBD7 ATG4A C1QTNF7 WDR45B TRAPPC12 NAXD RUNDC1 COL14A1 PIP4K2A ZBTB22 ANGPTL2 ST8SIA2 SIGMAR1 TGFB1 ZHX1 PEG3 PYGO2 PYGO1 SIN3B RSF1 KLHL25 CTNND1 RIN3 CNPPD1 GDI2 MYO18B PLD2 SERTAD2 SYNC PODN MDM4 SYNJ1 CYBC1 C1orf174 ANKRD28 SCAND1 CBX4 MMP15 CST6 EBF3 ZSWIM8 MRTFA NPLOC4 ITGB1BP1 YIPF3 IRAG1 RPP14 NKAPD1 KAT6B CBFA2T2 VAMP8 KCNK5 AUTS2 STX5 FLRT2 EMSY FIZ1 RCC1L MGAT1 LRRC30 RGL2 TACC2 TGFBRAP1 AQP7 OLFML2B FDX2 TRIM3 KLHL12 INO80D MEX3D SZRD1 SLC41A3 PCGF2 ZNF653 NR2F6 TTC28 ASB13 TIMM29 ZNF787 GAS6 FOXK1 FBXO21 TMEM204 LTBR DEAF1 ZFAND2B C14orf119 NRARP CILP CUL9 NTHL1 BCORL1 ZNF692 PTX3 ANAPC15 PSEN1 CTNNA1 TOR1AIP2 REXO4 PRR22 RALB PPP1R26 CRY2 TMEM120B NOCT EIF4EBP1 SMUG1 BAZ1B ADRA2C ASB10 LRRC41 SAFB2 CTU1 SGMS1 LEMD2 DUSP10 LRATD2 ASB6 CIAO3 EHD1 RETREG1 USP6NL DLGAP4 ZNF250 MIER2 PER1 OGT SOD3 DNASE1L1 CLIP4 PHETA1 ZNF282 RASIP1 ZNF7 SH3BP2 ROBO4 PLOD1 TIMM50 NELFB IGFBP6 UQCC4 TTC36 GZF1 MAP2K6 RRP8 SEMA3B S100B PODXL RAPGEF2 HES1 UBE2QL1 GADD45GIP1 GALNT16 ABL2 CRIM1 NFYC CBFA2T3 POMGNT2 TENT4B ACAA1 TELO2 STK25 PITPNM1 DUS1L MAP1B ABHD1 PPP1R3D RRAD CPXM1 MRTO4 COL6A2 CLK2 FEN1 FASTKD5 GFOD1 PRKCQ VPS26C NEK9 RASA3 WDR5 C1orf74 DAXX PHLPP1 COL4A2 GLT8D2 SLC38A10 MAPT NHSL1 MYBBP1A BRPF1 ELP6 KIRREL1 MOCS1 MAP3K14 BCL3 ZNF202 FAF1 RTL6 UBTD1 ANAPC7 ERMARD PIK3IP1 C2CD2 CANT1 EVA1C RRBP1 WNT9A IGFBP5 ADCY2 THAP12 TFE3 CES1 HSPB3 PCSK7 PTTG1IP DSE PPP1R10 SNRNP35 MRPL54 MRPL16 CCM2 SHC1 ZNF205 ING1 GNPTG IMP3 RNF26 BCAR1 MCRIP2 AVPI1 RNF146 MRPS11 TLNRD1 MIER3 CRELD1 ACTR8 RHOBTB2 KCTD10 SCARA5 PCBP4 TOR4A MYC H2AX LRRC47 C1QC FITM1 ADGRD1 PCNX3 DLG5 ISG15 PSMG3 MAU2 CHST14 CCNQ SYNE2 ICMT COL4A1 SYT12 FAT1 PCYT1A CDC42EP4 OTULIN BAG2 LZTR1 IGDCC4 NECAP2 FBXL3 PLK2 MPZL1 ASXL2 MSRB1 MMP11 PAQR3 PPAN PLEKHJ1 MRM3 CPSF7 DAZAP1 ARL4A ITGA6 CCDC102A ZNF777 RIPK1 CCDC85B SNRK INSYN1 HTRA1 RAB8B SMAD2 TKT TMEM43 PRPF38B MKNK1 TRARG1 MAP4K4 CHMP1A ACP2 GRIP2 OXSM TEPSIN DVL1 UBE2G2 SIX4 EGFL7 COX19 UNC45A NISCH C19orf47 CARM1 KDM5C DNAJC18 PDE7A SP1 CAPN1 COG1 FAM20B ITPKC ARID1B PHF2 GRK3 LRIG1 PTPRCAP PDP1 CCL21 PLEKHF1 TBC1D13 RAPH1 SART1 GIMAP6 NIPBL ING2 EXOSC6 UNKL CHERP ADCY1 AP5Z1 IFT54 KNOP1 TMEM259 MUSK CLDN5 PODXL2 PNN UBE2J2 STK35 PANX2 LBX1 MED1 DERL1 PPP6R2 NR4A2 ATP8B2 RAE1 RFLNA FAM110B MRPL17 MAST2 COLGALT1 PGAP6 GTF3C1 ZGPAT CHST1 HSPA12A SCAF8 CCNL1 CD82 CHMP6 LSG1 DYRK2 WDR26

Column: 12864_2017_3719_MOESM8_ESM.xlsx-RC_peak_related_genes-Unnamed_11
Caption: peaks representing approximately 5,500 ~ 6,000 expressed genes among the three breeds (Additional file **8**)  data 6. m6A peaks and related genes in among three breeds. (XLSX 2851 kb)
Genes (1151): ZBTB39 SETBP1 GSE1 SUGP2 TAF3 CTNND1 MITF PRMT2IP FUT4 COL4A1 UBTD1 RRAD TBC1D2B ENTR1 PPP1R35 DGKZ PIAS4 FAM222B SLC1A5 KAT6B AKAP12 ARL2BP ENDOD1 MED13 OLFML2B AMOTL1 CD34 SSU72 NR1H3 TFEB KAT6A PPP5C ECSIT FZD6 PRRC2C BICRAL VIT MTHFSD AKT2 MDC1 GYS1 CCNK EFS FLT1 SORBS1 RFFL KIAA2013 NSD3 ZNF862 PPP1R10 DAB2IP ZNF511 ZMYND8 RBM12B CARNS1 ARPP21 PERM1 ADSS1 RANBP6 PLIN4 STK10 HUWE1 FOXK1 QRICH1 HYPK MAPK1IP1L MON1B ZNF366 CIDEA WARS1 BCL2 CRAMP1 GLG1 ITSN1 CST6 CHPF MICALL1 LENG9 UCP3 KANK3 AKAP8 C1QTNF1 TLNRD1 PHAX SNRNP70 ADGRF5 TAF15 NALF2 GBA2 FHIP1B ZXDC MTRR SDC3 RBP4 SUSD6 PPL SELPLG DHX32 DCAF1 ZC3H6 GAS6 HECTD1 RBM24 RALBP1 BEST3 KLHL9 DSE LPAR1 CDKN1B SUPT5H ODAD4 RBM33 CNP KDM5C MYH9 ZNF423 LIPE MYBBP1A SOWAHB OLFML3 SBK1 HNRNPA0 SPSB3 KIAA1217 DICER1 MXRA8 SLC38A10 WNK4 NHSL1 TASOR2 SUPT7L CNOT4 ASXL1 ACHE MAPK8IP3 TMEM214 NOSIP ANKHD1 ARHGAP23 AFDN TRAF3IP2 IRF3 DAXX CSTF2T RFXAP WDR20 SDF4 LAMB2 RWDD3 TNRC18 MPHOSPH10 ENTREP1 HNRNPM USP34 GZF1 NAA60 CIITA NHERF2 LYAR UBQLN1 ARSJ HECTD3 YWHAQ SPTB FAM193A DOP1B RRBP1 LAD1 KLF5 ZNF503 AMBRA1 PARP8 LENG8 HNRNPA3 PANX2 TCAF1 GTF2F1 EWSR1 OAF BCAR1 SDC4 STIM1 DCUN1D2 KMT2E MBD3 ZNF518B ZIC4 PPRC1 SCARF2 FUCA1 ART5 ZFY SNX21 SELENOO TBC1D20 XPC PANK4 COL14A1 RGS3 SBF1 SIN3B CECR2 IQSEC1 TBC1D9B NGLY1 PHACTR2 AP5B1 EIF3A HELZ EXTL3 ZNF438 LURAP1 COL6A3 SAMD11 TCOF1 LDLR DDX11 HOXD9 LDHD LUZP1 FBXW5 PUS1 NUP98 DVL1 HOMER3 SPOUT1 SAFB CDK12 KIAA0408 CDC50B MAP1B ANKRD10 TNC BRD4 NCOA1 ADGRG1 GOLM1 EFEMP1 NIPBL SETDB1 PLEKHM2 LARP4B ZNF7 DDX17 RAVER1 C2orf42 HIRIP3 RBM48 XPO6 DDX54 PLEKHG5 TRIP12 NYAP1 DIS3L UACA CHPF2 SAFB2 ELANE MMP2 ZNF671 LANCL2 RIPOR1 REV1 ZBTB12 MAP2K7 TRIM7 E2F4 PTAR1 TP53BP2 RAPH1 HECA PKDCC MACO1 SURF4 ST6GALNAC2 BCL2L2 STK25 MMP15 NCOA2 SCARA5 ZNF318 NCOA5 DOT1L ANGPTL1 MTNAP1 NASP GTF3C4 RING1 ZNF154 RBM10 AP5Z1 ADNP2 CREBBP ARHGEF11 CCDC71L CRTC3 ANKRD50 VGLL2 ATXN7L2 MED1 RBMX2 LRG1 TRIM4 AOC3 GPC3 PCDH7 F2RL2 DHX30 NOP14 DNAJC28 PEG3 PDAP1 G6PD RALB CCDC102A PDE4A BLTP2 RETSAT CLU IFIT1 ASB10 SHROOM1 BRD3 PODXL2 NMRK2 CARD10 PHF2 ST6GALNAC6 EP300 HNRNPUL1 ANKRD11 GRIN3B MYSM1 INF2 NCOR1 TSTD2 SCARA3 POU6F1 MAP6 ELOA NFKBIB BAZ2A PPARG CEP85 SYTL2 ACLY SYNC ANKRD17 MTMR4 LAMB1 ANKRD40 MIA3 EGLN1 ZGPAT TNIP1 AIMP2 PLIN1 CYB5R3 KLB BSDC1 SETD1A RREB1 KIF5B LMF2 ZBTB1 SLC25A28 WTAP TFPT PAN2 PGD CTSZ ULK1 DUSP7 TXNDC15 COL4A2 KIF1B JPH1 NID2 ARHGAP21 CSRP1 PICK1 ANGPTL2 EGFL7 TICAM1 ANKS1A WBP2 SLC25A1 PJA1 PIM3 FRMD6 SSH1 HOMER2 SCN4A MLLT1 BCAR3 CASC3 GEMIN6 LNPEP YTHDF2 IL18BP CXCR4 RCSD1 NBR1 CLIP2 MOGAT2 RANBP2 TPM1 PTGFRN HSPBAP1 ATF7IP USP16 RIN3 NDUFV3 LAMTOR2 NUCB1 TBC1D16 INPPL1 GPATCH3 SCAP SEMA4D CNNM3 LRRK1 NCK2 C8orf33 SDE2 PIK3C2B PRDM8 ACTR8 ARHGEF40 DCHS1 SGMS1 OBSL1 RTP3 PHC1 SLC22A23 SEC14L1 CIAO1 TPD52 MXRA5 EHD1 GAL3ST4 RAB11FIP2 PLEKHM1 PDE4C SMIM5 ZFTRAF1 USF3 CCAR2 RGMA KLF15 CCDC124 ATN1 ZNF521 FUS CHD7 ARID4B NAA30 TNFAIP3 MYLIP RRP1B DVL3 JMJD6 RBM42 CHAF1A RTF1 RIPK1 PPP1R16A ARHGAP24 MAP1S ZZZ3 FRY PDP2 FAM110D EHBP1L1 ARVCF NUFIP2 ERCC6 ITPRIP ANKS3 CSNK1D LRRC41 KLF7 PIM1 KLHL21 MAVS RASAL2 CAMSAP1 PPARGC1B IQCJ-SCHIP1 TENT5A SLC25A44 HSDL1 ARID1B POGK PSMA7 COL5A3 RBM14 LRRC66 COL6A1 DENND5A MESD RSL1D1 ZNF689 PTMA HR TJP2 SLC29A1 CCDC137 TAPBP POLR3E FHOD3 TRAFD1 SETD1B ZNF628 DEGS1 VGLL4 ANKRD39 METTL13 CNOT12 PEX6 EIF2AK3 TNFRSF11A SH3BP2 PKD1 TBX2 PURG ABCC5 ZBTB4 CTU1 KCNJ4 MIB2 PCDH12 NUDC MAP3K1 ACIN1 KIZ ANKZF1 USP32 STAT2 MLXIP MED15 RBM6 ADAR TUBB2B POLR2M PRRC2A MAPT EPC1 PARG WASF2 TERF2 KMT2D ISG20L2 HDLBP MXD4 ZCCHC2 TET2 FNDC1 GAB2 PEAK1 ANKRD24 LMNA TM9SF3 ANKRD2 PKD2 SCAF1 VAMP8 RAD54L2 FAM217B CIC CTIF ZNF212 CDC42BPB ZFP30 DENND2B SIX2 CBFA2T3 ELK1 FANCE LONRF1 ZNF598 UBOX5 PHF12 PIP4K2B DNPEP SLC2A12 TUT4 DEAF1 ZSCAN20 NUDCD3 HEG1 NOTCH4 RUSC1 HIVEP2 KHNYN PCNX1 HOMEZ PPIH SEC24A JARID2 AKAP11 CCDC127 ARX CAMLG B3GAT3 DMRT2 MEX3D METRNL FANCA TTI1 UBALD2 PCNX3 PRCC NCOA3 TTC28 ZNF217 BCAM EML1 FAT1 ALKBH5 REXO4 EHD2 ZC3H13 PSMG4 CDK13 CHD9 HAGHL NR1D2 PARP1 PTPN21 EMSY RYR1 IRAK1 ZFYVE28 ANAPC11 CAMSAP2 RPAP1 FAM53B CHMP6 PPP1R1B NTN4 WIPI2 FBXL5 BCLAF3 DDHD1 WDR97 MICAL3 GNG11 VCAN SH2D3C EZR GRHPR VWF POFUT4 ACKR2 TGFB2 WDR6 RNPEPL1 NUP153 BACH1 KIF1C CTNNA1 BCL9 KDM2A SMAP1 KDM3B CANT1 PC JCAD MN1 LAPTM4B FBXO38 AEBP1 IRGQ TRIB1 PRUNE2 PARM1 HIC2 NFIB PCF11 DDR2 KIF7 DUSP23 PRICKLE2 CEP85L MED12 FAM50A MAP3K10 HYAL1 MTMR10 PHF13 ZSCAN12 KLHL20 LIN54 MRPS9 RHOQ DAB2 BUD13 HPS6 RESF1 TAOK2 ZNF276 EIF4G1 WAPL CHLSN TNS3 TBKBP1 LARP1 ADAM33 RBM15 BOD1L1 SON IMPA2 SMTN WRNIP1 ACTN4 APC PRMT9 GALNT16 BAHCC1 PITHD1 ZNF316 NUB1 ZNF655 CNPY3 SETD3 GUCD1 SWAP70 DST PIGO PPP1R9B TACC2 PRKCSH ATXN2L OGFRL1 ZNF697 MYPOP MTMR3 MSL2 KANSL1 GJC1 DCTN4 THSD1 KCNA7 HIVEP1 PPP1R18 C1orf174 SAMD8 BLTP3A GJA5 TUT7 ARPC1B CTR9 TNFRSF17 AKAP8L STAT5A PACSIN2 PLAGL1 RORA TBX3 CIZ1 USP20 SP2 ELK4 CRTC2 TTF1 TRAF2 RBM17 NEK9 NARF TRIM41 TINF2 ALS2 ABHD15 EIF3J FLAD1 SAC3D1 LETM1 TRIM8 SIK3 TRAK1 SUOX CEBPB KLC2 AXIN2 ZMYM2 UBE2O CEP68 EIF4ENIF1 FLOT1 TRMT6 HDDC3 ECM1 ANKLE2 NDUFB2 ARHGAP25 BMP6 COL5A1 CEP170B GTF3C1 MAML1 ZNF609 CALCOCO1 WBP11 SETD5 HMOX2 ZNF629 SLC22A16 TNXB PODN PTPRG TDRD7 TAB1 PPP1R13B DNAJC21 TNS2 ZCCHC14 PHACTR4 NUMA1 APP DHRS4 IGFBP6 CLPTM1 ZNF646 NOP53 LMTK2 AGPS NFKBIL1 HRH1 WNK1 KLF6 PPP2R5A SYNM NPEPL1 TAF5L FOXK2 ELF1 ZNF251 ZNF662 EPAS1 MIDN UBFD1 RASIP1 NFATC1 ACBD3 SMPDL3B MRGBP SH3GLB2 MPHOSPH8 FAAP100 TMEM129 FYCO1 SPTAN1 TNS1 SVIL NSD1 RILP USPL1 PREB FBXL7 IGHMBP2 RIC8A AFF4 DUSP29 RALY SUMO3 RBM20 RIPK2 TNK2 MRTFA MICALL2 FILIP1 MYO10 DDX23 KSR1 CSGALNACT1 ZNF622 ACTN1 NR2F6 ADCY9 SF1 NISCH HS6ST1 MYO18B DNMBP MTCL1 COG8 FBRSL1 BCL9L PLEKHG3 MON1A CALD1 HSP90B1 RFX5 RAPGEF2 WDR33 KLF11 UPF2 HLF TMEM203 RASGRP3 TRIM3 SASH1 SMG5 DHRS3 TGIF1 NRROS LZTS2 VPS9D1 ZNF263 HPS4 SLC16A5 VWA1 HTRA1 DDRGK1 CHCHD5 CCDC9B NACC1 ADPRHL1 RABL6 PTGES2 MSL1 ICOSLG SIX4 ADAMTS5 LUC7L TANK SMTNL2 HSPA13 TSLIG3C DLL4 NXF1 THBS2 TBCD SRRT GEMIN5 KMT2B PPP6R1 GARRE1 SPATA2L SART1 HDAC5 PPIP5K1 TIPARP WIZ AQP7 USP8 SLCO3A1 DHX16 PCOLCE CAMTA2 SVEP1 CPT2 OGA BRD10 BNIP3 TSPYL2 TBCCD1 ZNF202 NTMT1 ASB1 ULK2 ATXN7 BCORL1 ZFHX3 WIPF2 SRL TKT INSR IGF1R MIER2 RNF213 GASK1A TALDO1 TUBB4B TPM4 URB2 SMARCA2 EMILIN2 ZC3H12C PPM1G RRAGD KLHDC4 DET1 PI16 FBXO31 EMILIN1 WDR25 GMPR2 ZBTB34 CCDC9 PHLDB1 ZSWIM8 ZFTA EIF2B4 TAF6L COL8A1 FASN LSG1 MAP4K4 ARID1A SETD2 ARHGEF12 REPIN1 MAU2 VGLL3 GIGYF2 CHD2 C5orf15 LEMD3 UBN2 SYNRG USP53 SP1 CHST2 ZNF79 TSHZ1 NCK1 ZNRF3 ZNF839 ZNF567 PPP1R15B KLHL30 NR2F2 ALPK2 ENAH ZNF445 GNPAT ROBO4 MTCL2 UBTD2 INVS RCN3 ABHD17A ZNF319 MLLT3 EPHA2 SNX19 PER3 APOL6 TRIM66 AOC2 SHE RIC8B NFAT5 PXYLP1 TUBGCP6 ZDHHC5 ZFP62 MLXIPL SLC25A6 KIF13B TMEM131 RBM25 RRP8 TTBK2 MTERF4 AR AXIN1 PFN2 ZDHHC8 NMRAL1 HDAC2 FAM193B THAP7 GAB1 VPS18 B3GALT4 LAMTOR4 TFIP11 LAMTOR1 CLUH ZNF274 KDM4B MACF1 PPP1R3F PHRF1 ZNF687 VANGL1 ZNF333 FMOD FOXJ3 APCDD1 ANKRD42 VPS51 PRXL2B NAV1 THBS1 TRIM47 LRP10 COG1 RERG ZIC1 PARP10 KDM8 ABLIM2 NT5C1A TGOLN2 PLXND1 BOP1 RAI14 MAP4 APOE TRABD ZBTB21 PDZD2 GOLIM4 LGI4 ZNF385A KLHL29 PCDH1 AGT PPARGC1A NCKAP5L PPP2R1A TINAGL1 ZNF532 CIAO3 CCDC88C ZNF516 SYNPO2L SLC20A2 KDM6A CHD8 LRP3 C19orf47 ZNF668 NCOA6 TWIST1 MSN MYH7B SLC8A3 DBN1 MSANTD2 ZNF133 USP36 MAGI3 MVP ELK3 PALMD TACC1 ZNF787 JMJD1C SZRD1 RNF6 RGS12 FRMD4B NRDE2 BRD8 WHAMM HCFC1

Column: 12864_2017_3719_MOESM8_ESM.xlsx-RC_peak_related_genes-Unnamed_12
Caption: peaks representing approximately 5,500 ~ 6,000 expressed genes among the three breeds (Additional file **8**)  data 6. m6A peaks and related genes in among three breeds. (XLSX 2851 kb)
Genes (756): YWHAH ITM2B PCOLCE TINAGL1 RNASEH2A RXRG MEX3D CDK2AP2 G3BP2 GADD45GIP1 CDC42EP1 FBN1 EIF4EBP2 SLC16A3 SUMO3 NANOS1 ILK NFKBIA LIG3 MAN1A1 KLC2 ACLY CCDC6 TNIP2 AHNAK UQCC3 HMGN2 FBXO9 TNFRSF12A RAB35 SDR16C5 MINDY1 PRELP UAP1 PTPA C1orf74 CLK2 RADIL MRPS34 PRPF31 SNRNP35 STARD10 CUL4A FAM50A JUNB DEPTOR TFPI2 SLC35E4 ZNF609 PPP1R3B PEDS1 KLHL21 LGR4 TNS1 POLR2C TMEM47 MAP3K14 MARCKS FAM3C PPP1R15A STAT3 HNRNPAB PRPF19 ZBTB44 TSC22D2 KCNJ8 DNAJB1 SEMA6C GAMT PFDN4 ARPP21 AIMP2 ZNF672 HPS4 RGCC ARK2N ZNF830 UBAP1 PUM1 ATOH8 CHD4 BRPF1 TMCC1 SLC35A4 EHD1 BACE1 CLIC4 PPP6R2 KMT2A MAF1 ETF1 IGFBP4 COG1 TBC1D14 POLR2F TSPYL2 URI1 MYLIP PLPP1 KLF9 BMP6 TBC1D4 PAFAH1B1 TPRG1L PPP2R5B SPAG9 USP21 FBXL4 BRMS1 CALHM2 KDM5C CXCL12 EMC8 AEBP1 CCDC80 TNIP1 PCF11 MAP6 PAGR1 PLK2 SCD GLRX5 SFSWAP PIGY RNF19B PFKFB3 BHLHE40 PCBP4 TRARG1 CD164 PPP1R9B SMG5 PPP6R1 FXR2 AASDH SDHB STX11 HK2 INSYN1 ATG3 METAP2 ANGPTL1 SRRM2 PLIN1 MMP14 ENG CLPX SYNM NDUFA10 FOXO3 CCDC124 RAB24 CDK9 EFNB2 AHCYL2 CDKN1B RNF111 PRDX5 AP2M1 NR2F2 BBLN MDK PIGO ATXN7L3B EIF3J EDNRB EIF2B2 SFRP1 ARL2BP SFRP5 FAM32A SAFB2 SNRK GATAD2B RSPRY1 HOXA5 TPM3 TMEM243 MAP3K10 STX4 MCCC1 PKDCC SNCG AKIRIN1 WSB1 TST RALBP1 NUCB1 GPT PSMD13 CSGALNACT1 NUDC TRIM44 QRICH1 ADNP SRPK3 CAVIN3 SLC1A5 C11orf68 FOXO4 CFD RPN1 GSTK1 ABHD17B BAHD1 SART1 HCFC1 UBTD1 CD248 PIM1 SCAF4 BRIX1 CACTIN RPP25L KCNK13 RAPSN COL6A1 CNTFR RAB11A AKT1S1 MED9 ZRANB1 AOC3 TIMM13 FASN CDKN2D PPP1R14C GSE1 APBA3 MAPK4 MED7 IMP3 SLAIN2 RPL21 RAB9A KDM8 HMGN4 NRDC ARAP3 PPP2R5A NAA30 FOLR1 CARNMT1 BMPR2 TAF3 GON7 KIFAP3 S100A16 RNF14 MLXIP TTC9 IGFBP7 NOP53 CPEB3 TSPO PPP1CA ZNF524 BPNT2 DIAPH1 HS6ST1 MPC2 RAB10 CCN2 SCN4B PRKACA TMEM140 TPST2 NEK9 PREB SAMD4A UBE2J2 RANGRF STIM1 AGPAT1 UPRT PGRMC2 TAMALIN PLAAT3 GADD45G DR1 RBBP7 GRB2 DHX32 ANKRD13C AKIRIN2 HSPB3 BAG1 SOCS7 MYOC PLCD4 DMRT2 CLTB SERTAD1 PODXL KY GYS1 HLCS MFGE8 RRAS WEE1 HOXD9 CAPNS1 SCN2A OGDH DDX51 B3GNT3 DUSP10 ANKRD9 DNAJB2 NOSIP RAB5C SNTA1 PCOLCE2 EPM2A HNRNPU NDUFB8 SIX1 SHISA2 ANKRD39 MKRN1 MYC COL6A3 NPEPL1 MAPK8IP3 SH3BP5L EDF1 FDX2 ANPEP HSD17B8 NOL3 PARP1 WDR26 TRIM26 SH3BP5 UPF2 RPS6KB1 ST3GAL2 CDKN2C SUPT5H VPS72 TMEM204 ZBTB47 MAP2K7 PPP1R14B PPP1R12B STX16 TP53INP2 PRSS23 RBM42 POP7 DTNBP1 KAT8 PHLDA3 TEX2 WAC RBM38 ACOT6 RBM24 APOE CSNK1A1 PPARD GOLIM4 IRX3 MRPL36 RHOB C1QA TMEM115 GFOD1 OAF RPP38 DCUN1D3 CST3 DNAJC14 CACNG6 FOXN3 THBD MLXIPL CEBPD KIAA2013 TRIR ANKHD1 INO80C THUMPD1 CTSC CPOX FAM47E-STBD1 TRAM1 SOX17 ARMCX3 ALDH3A2 SNAP29 MPHOSPH8 RHOQ NR3C1 PSME3 MTSS2 POPDC2 BCAM FXYD1 PPP4R3A ELOVL6 RUSC2 RNASE4 MIF RNPS1 GOLGA4 FSCN2 NR1H2 NELFB LRRC24 LIPE ARPP19 MCRIP2 BTG2 TRIM8 ACTN4 PGRMC1 DUSP16 SERTAD3 PLEKHH3 DCUN1D2 TKT ADI1 PRPF38B SMPDL3B SLC43A2 PAK1 LRCH4 RAB14 ID1 PER1 CNN3 NFATC1 MRPL40 WNK2 UBALD2 BGN SCN1B FUT1 CCDC8 TEAD4 C1orf35 PCCB RETSAT PTTG1IP IL18BP GNG11 SUDS3 OAZ2 SOCS5 CDC42EP4 ATP5MC3 NUDCD3 CLEC3B ECHDC3 RAB21 RPL36A RTN3 PSMA7 P2RY1 TPPP3 MAPRE3 EIF1AX MON1A PDAP1 SMPD1 ECSIT RALY SOD3 LAMP1 NELFCD SCO2 FBXO32 SRSF1 SLC16A5 LACTB POLK TFPT PPP1R3G ZNHIT6 ST3GAL1 PXDC1 TENT5C ZNF202 VIM ACSS2 ANGPTL2 PAPOLA CDK13 GPAT4 NAA50 PALMD WNK1 NEURL2 MRPL3 ETFDH GLUL FAM167B CAMK2D LMNA ABHD17A SGMS2 SLC29A1 ARAF CALU CAT HIVEP2 ATG9A SH3D19 DLG1 SH2B2 BOLA1 SMAD6 HTATIP2 OXSM TNRC18 RSRC2 NME3 CXXC5 COA3 PENK GPS2 SMTNL2 SPRY1 PFN1 KIAA0513 FBLN2 C1orf21 SLC9D1 AMOT LAMC1 PTPN1 SLC25A29 SLC44A1 DMPK HECA LZTS2 GCHFR CMAS MGAT1 LAPTM4B SSU72 TNC HSP90B1 TREX2 FN3K KCNN3 POLR3D NEXN OPTN MID1IP1 SYAP1 LITAF FZD4 HYAL2 ESRRA CD93 NTF4 HSPH1 TXNDC15 MLEC TNNC2 PPP1R10 AAR2 USP38 HCFC1R1 UTP3 GTF2E2 TBX3 SH2B1 MIB2 UBE2K SDF4 RANBP1 LONRF3 SLC41A1 MAGEH1 ANKRD11 YWHAQ NFIL3 PSMD2 HSF4 EMC9 VEGFA SGMS1 OSR2 FAM174A ATG4D EGLN2 RING1 BRD2 LRIG1 PABPN1 KLF13 TUBB4B TCEAL1 ZNF622 CNRIP1 ENHO MGAT2 CCDC102A EMC4 SFRP2 THY1 NR2F6 ZNF768 JPH1 CLU NFKBIB RITA1 AEN AFF4 PPP1R16A APLP2 G0S2 ROCK1 FHIP1B SBK1 HOMER2 RCN2 ATF5 DTX1 PHKG1 BCL9L SMAD7 IRF2BP1 THBS1 EFHD2 LRRC8A SRSF11 CLEC14A PARP3 COX17 IKBKG SNX21 DGAT1 PSMD7 ZCCHC14 ZFAND5 PRPSAP1 ARL6IP4 HNRNPF DENND4B NUFIP2 LMAN2 SSR1 LATS1 PLIN4 FBXW4 FKBP8 BIRC2 TMEM100 EHBP1L1 DCHS1 MRPS24 TRMT2A ZNF316 FAM43A NMT1 CTSZ MAPK14 SPSB4 FOLR2 ELL2 RNASEH2C HBEGF APP MYOD1 TSN MRPS26 TMUB1 ANO5 MSL1 SCAMP3 E2F6 NDUFS6 TERF2IP DENND2A ZNF239 BRWD3 YWHAB KIAA1614 GPC3 PTEN ZBTB48 DCUN1D5 CDC37 PIGQ GGTA1 MLF2 CEBPG DYNLL2 PI16 UBE2H JMJD6 SMARCB1 MORF4L1 ACSL1 GYPC CHST7 XPOT RILPL2 GASK1B CDC37L1 FBH1 SMIM12 SPCS1 HSPA2 CASZ1 KCNB1 UBA1 ACTC1 PCED1A EGFL7 PNPLA2 TGFBRAP1 ZNF75D SART3 CDC42EP2 ATP6V0C MAFF EGR1 FOXO1 RARRES2 CSRP1 MMP2 BRD10 PRDX4 ARMCX6 CST6 KLF6 CRISPLD2 DLG5 CCN1 FBXO31 SPCS2 C1orf115 EMILIN1 TNKS2 KIFBP EHD2 PKD1 PANK4 NQO1 NUAK1 ZFP36L2 GPANK1 BRD3 TGFBR2 CREG1 ARPC5 NUP153 RHOC IGFBP6 ISG15 NDUFC1
